Source: Rummagene, which extracts columns of genes from supplementary tables. Genes are given as human symbols even where the study used another organism, and not in the table's order.

Genes (68): ADA, ARTN, AXIN1, CCL13, CCL19, CCL2, CCL20, CCL23, CCL25, CCL28, CCL4, CCL7, CCL8, CD244, CD274, CD40, CD5, CD6, CDCP1, CSF1, CST5, CX3CL1, CXCL1, CXCL10, CXCL11, CXCL5, CXCL6, CXCL9, DNER, FGF19, HGF, IFNG, IL10, IL10RB, IL13, IL17A, IL17C, IL18, IL2, IL20RA, IL22RA1, IL2RB, IL4, IL5, IL6, IL7, KITLG, LIF, LIFR, LTA, MMP10, NGF, NRTN, NTF3, OSM, S100A12, SIRT2, SLAMF1, SULT1A1, TGFA, TNF, TNFRSF11B, TNFRSF9, TNFSF10, TNFSF11, TNFSF12, TNFSF14, TSLP
Column: medi-104-e45223-s001.xlsx-Sheet8-Unnamed_3; medi-104-e45223-s001.xlsx-Sheet9-Unnamed_2

Paper: PMC12537129
